Paper: PMC6927170
Source: Rummagene, which extracts columns of genes from supplementary tables. Genes are given as human symbols even where the study used another organism, and not in the table's order.

Column: 13008_2019_58_MOESM1_ESM.xlsx-Supplementary_Table_1-CRISPR_scores_and_significance_values_of_cell_cycle_phase_genes_categorized_by_cell_cycle_phase
Caption: genes of the cell cycle phases and checkpoint genes, retrieved from independent sources (Fig. **1**)  Additional file 1: Table S1. CRISPR scores and significance values of cell cycle phase genes, categorized by cell cycle phase
Genes (815): ABCA8 ABRAXAS2 ACADS ACP2 ACP5 ACSL1 ACTRT2 ADAD2 ADAM29 ADCY4 ADCY7 ADCY8 ADGRE2 ADGRF4 ADPRHL1 AEBP2 AFAP1L2 AGBL5 AGXT2 AK3 AKR1B10 AKR1C2 AKR7A3 ALDH3B2 ALKBH6 ALPP ALS2 ALS2CL ANAPC2 ANKMY1 ANKZF1 ANLN ANXA5 AP3B2 APC2 APH1A API5 APOBEC3F APOC1 APOC2 APOL1 APRT AQP4 ARFGAP1 ARFGAP2 ARHGAP24 ARHGAP44 ARHGEF40 ARHGEF7 ARL10 ARPP19 ARRDC4 ARSG ARX ASIC2 ASIC3 ASPA ATG7 ATOX1 ATP1A1 ATP1B2 ATP4B ATP5MJ ATP6V1B2 ATPSCKMT AURKB AVPR1A B4GAT1 BAIAP2 BAIAP3 BARD1 BBC3 BCAM BCAP29 BCCIP BCL11B BCL3 BIRC5 BMP4 BTN2A2 BUB1 BZW1 C11orf16 C19orf53 C1QTNF1 C8orf58 CA13 CA14 CA3 CA4 CAB39 CABYR CACNA1A CACNA1H CACNG2 CAMTA2 CAP1 CASP8 CBX6 CCDC120 CCL11 CCL13 CCL20 CCNC CCND3 CCNYL1 CCZ1B CD27 CD2BP2 CDC16 CDC23 CDC25B CDC40 CDC5L CDC6 CDCA3 CDCA4 CDCA5 CDCA8 CDHR3 CDK1 CDK12 CDK18 CDK2 CDKL2 CDKN1A CDKN1B CDKN2B CDKN2D CDKN3 CDT1 CDX1 CDX2 CEBPB CEP131 CEP170 CEP55 CES1 CFLAR CHAF1A CHMP4A CHMP6 CHRM2 CHRM3 CHRM5 CHST10 CHSY1 CIBAR1 CIMAP3 CISH CITED2 CLCN1 CLEC1A CLEC2B CLIC4 CLK1 CMKLR1 CMTM4 CNEP1R1 COL9A1 COMMD3 COPS6 COX18 COX4I2 COX6A1 COX6A2 CPLANE1 CPT1A CRMP1 CRYBB1 CRYBB3 CTLA4 CTNNBL1 CTSK CTXN1 CUL1 CUL2 CUL5 CX3CR1 CXCR3 CYB561D1 CYP1A2 CYP27B1 CYP2F1 DACT2 DAD1 DAGLA DCLRE1B DCTN2 DDB1 DDX19B DDX54 DENND2D DENND3 DGKA DHODH DHX30 DIO1 DISC1 DLX5 DMRTA1 DNAAF1 DNAAF4 DNAI1 DNAJB2 DNAJC19 DNMBP DPP3 DUSP10 DUSP23 DUSP9 DVL3 DYNLRB2 EBAG9 EEF2 EFCAB12 EFCC1 EHD3 EIF2AK1 EIF3C EIF4G3 EIF5 ELAPOR2 ELOA EML3 EML5 ENKD1 ENPP7 EPC1 EPHB2 EPN3 EPS8L3 ERICH3 ERP44 ESAM ESPL1 ESR1 ESRP2 ESS2 ESYT2 ETFB ETV2 EVA1B EWSR1 EYA1 FAH FAM124A FAM131A FAM178B FAM219A FAM234A FAM81B FAU FBXL16 FBXL2 FBXO33 FBXO5 FCRL4 FFAR1 FGF22 FGFBP1 FGFR4 FGR FHL2 FIBCD1 FKBP5 FKBP6 FMNL3 FN3KRP FOXA2 FPR1 FRMD1 FRMD8 FSTL4 FUS FXYD1 FZR1 GABRA2 GADL1 GAK GAL3ST3 GALNT14 GALR3 GCH1 GDPD5 GET3 GFOD2 GFRA4 GIMAP8 GINS2 GINS4 GIT2 GJA3 GJA8 GKN2 GLIS1 GLYCTK GMPPA GNAI1 GNRH2 GON4L GORASP1 GPAT4 GPBAR1 GPM6B GPR101 GPR153 GPR50 GPX7 GRB7 GRIK4 GRK2 GRM4 GSTA2 GTPBP10 H2AC6 H2AJ H2BC21 HAUS2 HAUS4 HCFC1 HCN1 HDAC10 HECA HEMK2 HES2 HIF3A HIGD1A HK3 HMCES HMGCLL1 HOMER1 HOPX HRK HS3ST3A1 HSPA6 HSPB2 HSPB3 HSPBP1 IER5L IFI30 IFRD1 IFT122 IFT54 IFT81 IKBKB IL16 IL20RA IL40 IL4I1 INA INCENP ING2 INPP5K INTS11 IQGAP1 IRAK1 IRF2BP2 IRF7 IRS1 IRX3 ITGA5 ITGA6 ITGA7 ITM2C ITPK1 JAK2 JMJD6 JTB KATNB1 KBTBD3 KCNE1 KCNH5 KCNJ2 KCNN2 KCNS1 KCTD17 KDM2B KHDRBS3 KIF11 KIF12 KIF13B KIF23 KIF5A KIF6 KIFC2 KIFC3 KLC3 KLHL13 KLHL28 KLRB1 KRABD4 KRT1 KRT5 KYAT1 LBX1 LCA5 LCE3D LCP1 LIMK2 LIN54 LOXL3 LPCAT4 LPIN1 LRFN5 LRGUK LRRC49 LRRC59 LSM8 LTB LY6H MACROH2A2 MAF MAGED2 MAP3K7 MAPK15 MAPK8IP1 MAPKAPK3 MARCHF7 MAS1L MAST4 MATCAP2 MATR3 MBD2 MCCD1 MCM10 MDH2 MED29 MED9 MEF2C METAP2 METTL25B MEX3C MGRN1 MGST1 MIEN1 MIIP MISO1 MITD1 MLF1 MMP2 MOSPD3 MPDU1 MPHOSPH8 MPP2 MPZL1 MRPL13 MRPL34 MRPL42 MRPL55 MRPS10 MRPS26 MRPS34 MRTFA MSH6 MTFR2 MTMR1 MTNAP1 MYBL2 MYCBPAP MYCN MYH3 MYO18B MYO1F MYO3B MYOF MYOZ1 NCALD NCOA3 NCOR2 NCSTN NDUFB1 NELFB NF1 NFAT5 NFIL3 NFKBIA NFKBIB NFKBIE NFKBIZ NHERF2 NIPSNAP2 NKAIN1 NKAPL NLRP5 NOL9 NOP9 NOSIP NPHP1 NR0B2 NR1H2 NR4A2 NRGN NSF NSMCE1 NSMCE4A NTRK3 NUDT6 NUDT8 NUTM1 NXPH3 OBP2B ODAD3 ORC3 OVGP1 OXSM P2RX2 P2RX5 PACSIN2 PAGE2 PAK2 PANK3 PAOX PARP14 PARP9 PARVG PDE1B PDE4B PDGFA PDZD2 PEPD PF4V1 PFDN1 PFN1 PFN4 PGA5 PGAP2 PGBD4 PHACTR2 PHLDB1 PIF1 PIGF PITPNM1 PLA1A PLA2G3 PLCB3 PLCE1 PLEKHS1 PLIN3 PLK1 PLSCR1 PLXNA1 PNLIPRP3 PNMT PODXL2 POLA1 POLE2 POLL POLR2E POMC POMK PON1 POPDC2 POU2F1 PPFIA3 PPFIBP1 PPIH PPP1CB PPP1R14A PPP1R3F PPP2CA PRC1 PRDM12 PRKAR1A PRKCB PRKD2 PRKG1 PROSER2 PRR35 PRRX1 PRSS8 PSKH1 PSMA3 PSMB7 PTGDR PTGES3L-AARSD1 PTGR1 PTMA PTOV1 PTPN11 PTPN13 PVALB RAB11A RAB28 RAB3A RABGAP1L RACGAP1 RAD17 RAD23A RAMP2 RANBP3L RANBP9 RASGEF1B RBBP7 RBBP8NL RBM11 RBM47 REC8 REEP2 REEP4 REG3G RELB RELT RETSAT RFC2 RFESD RGL2 RGS14 RGS19 RIDA RIMKLA RIPK1 RIPOR2 RNF113A RNF13 RNF150 RNF183 RNF185 RNF19B RNF31 RNPS1 ROPN1 RORC RPA1 RPRD1B RPS13 RPS2 RPS20 RPS24 RPS27L RPS6KA4 RRAS2 RRM1 RRM2 RSL1D1 RTBDN S100A14 SACK1E SAMD15 SAXO4 SCARF2 SCN8A SEC11A SEC13 SEC61A1 SEL1L3 SELENON SELP SENP6 SEPTIN6 SERPINF2 SGF29 SHPK SHROOM2 SIGIRR SIRT7 SKP2 SLA2 SLBP SLC13A1 SLC16A3 SLC25A19 SLC25A39 SLC25A40 SLC28A1 SLC35B1 SLC38A5 SLC5A11 SLC5A9 SLC67A1 SLC6A4 SLC7A2 SLC7A6 SLC7A6OS SLX4 SMAD1 SMARCA4 SMARCD1 SMPD1 SMURF1 SMYD3 SNRPB SNX3 SOCS1 SORBS3 SP6 SPMAP2 SPMIP2 SPNS1 SPOPL SPTLC2 SPX SRP72 SRSF3 SS18L2 ST6GAL2 ST6GALNAC5 ST8SIA2 STAC3 STAT6 STK26 STK35 STK38L STPG3 STX10 STX3 SUGCT SULF1 SYNJ2 SYT5 TAC1 TACR1 TARBP1 TARS1 TBCA TBCK TCEAL3 TCF15 TCF7L1 TEAD2 TEKT4 TET2 TEX30 TEX47 TFAP2A TFDP1 TFDP2 THAP3 THAP4 THAP8 THBD TIMM13 TLCD4 TLE1 TMCO5A TMED1 TMED2 TMEM144 TMEM154 TMEM158 TMEM160 TMEM163 TMEM175 TMEM184B TMEM38A TMEM86A TMEM92 TNFAIP3 TNFRSF19 TNIP1 TNNI1 TONSL TOP1MT TOP3B TOR3A TPX2 TRH TRIM11 TRMT2A TSPAN9 TTC7A TTLL6 TTYH1 TUBA3C TUBA3E TUBB4A TUBB6 TVP23C U2AF1L4 U2AF2 UAP1L1 UBC UBE2U UBXN1 UCHL1 UFL1 UGT3A2 UNC5B UNC5C UPF1 UPK3B UQCC1 USH1G UTP6 VIPR1 VPS16 WDR74 WEE1 WFDC1 WFDC12 WHR1 WIPI1 XIRP1 XKR9 XYLT2 YIPF3 YJU2B YME1L1 ZBTB12 ZDHHC12 ZDHHC21 ZFP64 ZFP91 ZNF184 ZNF22 ZNF226 ZNF440 ZNF45 ZNF576 ZNF596 ZNF641 ZNF683 ZNF76 ZNF764 ZSCAN2

Column: 13008_2019_58_MOESM1_ESM.xlsx-Supplementary_Table_1-Unnamed_1
Genes (818): ABCA8 ABRAXAS2 ACADS ACP2 ACP5 ACSL1 ACTRT2 ADAD2 ADAM29 ADCY4 ADCY7 ADCY8 ADGRE2 ADGRF4 ADPRHL1 AEBP2 AFAP1L2 AGBL5 AGXT2 AK3 AKR1B10 AKR1C2 AKR7A3 ALDH3B2 ALKBH6 ALPP ALS2 ALS2CL ANAPC2 ANKMY1 ANKZF1 ANLN ANXA5 AP3B2 APC2 APH1A API5 APOBEC3F APOC1 APOC2 APOL1 APRT AQP4 ARFGAP1 ARFGAP2 ARHGAP24 ARHGAP44 ARHGEF40 ARHGEF7 ARL10 ARPP19 ARRDC4 ARSG ARX ASIC2 ASIC3 ASPA ATG7 ATOX1 ATP1A1 ATP1B2 ATP4B ATP5MJ ATP6V1B2 ATPSCKMT AURKB AVPR1A BAIAP2 BAIAP3 BARD1 BBC3 BCAM BCAP29 BCCIP BCL11B BCL3 BIRC5 BMP4 BTN2A2 BUB1 BZW1 C11orf16 C19orf53 C1QTNF1 C8orf58 CA13 CA14 CA3 CA4 CAB39 CABYR CACNA1A CACNA1H CACNG2 CAMTA2 CAP1 CASP8 CBX6 CCDC120 CCL11 CCL13 CCL20 CCNC CCND3 CCNYL1 CCZ1B CD27 CD2BP2 CDC16 CDC23 CDC25B CDC40 CDC5L CDC6 CDCA3 CDCA4 CDCA5 CDCA8 CDHR3 CDK1 CDK12 CDK18 CDK2 CDKL2 CDKN1A CDKN1B CDKN2B CDKN2D CDKN3 CDT1 CDX1 CDX2 CEBPB CEP170 CEP55 CES1 CFLAR CHAF1A CHMP4A CHMP6 CHRM2 CHRM3 CHRM5 CHST10 CHSY1 CIBAR1 CIMAP3 CISH CITED2 CLCN1 CLEC1A CLEC2B CLIC4 CLK1 CMKLR1 CMTM4 CNEP1R1 COL9A1 COMMD3 COPS6 COX18 COX4I2 COX6A1 COX6A2 CPLANE1 CPT1A CRMP1 CRYBB1 CRYBB3 CTLA4 CTNNBL1 CTSK CTXN1 CUL1 CUL2 CUL5 CX3CR1 CXCR3 CYB561D1 CYP1A2 CYP27B1 CYP2F1 DACT2 DAD1 DAGLA DCLRE1B DCTN2 DDB1 DDX19B DDX54 DENND2D DENND3 DGKA DHODH DHX30 DIO1 DISC1 DLX5 DMRTA1 DNAAF1 DNAAF4 DNAI1 DNAJB2 DNAJC19 DNMBP DPP3 DUSP10 DUSP23 DUSP9 DVL3 DYNLRB2 EBAG9 EEF2 EFCAB12 EFCC1 EHD3 EIF2AK1 EIF3C EIF4G3 EIF5 ELAPOR2 ELOA EML3 EML5 ENKD1 ENPP7 EPC1 EPHB2 EPN3 EPS8L3 ERICH3 ERP44 ESAM ESPL1 ESR1 ESRP2 ESS2 ESYT2 ETFB ETV2 EVA1B EWSR1 EYA1 F8A1 FAH FAM124A FAM131A FAM178B FAM219A FAM234A FAM81B FAU FBXL16 FBXL2 FBXO33 FBXO5 FCRL4 FFAR1 FGF22 FGFBP1 FGFR4 FGR FHL2 FIBCD1 FKBP5 FKBP6 FMNL3 FN3KRP FOXA2 FPR1 FRMD1 FRMD8 FSTL4 FUS FXYD1 FZR1 GABRA2 GADL1 GAK GAL3ST3 GALNT14 GALR3 GAS2L2 GCH1 GDPD5 GET3 GFOD2 GFRA4 GIMAP8 GINS2 GINS4 GIT2 GJA3 GJA8 GKN2 GLIS1 GLYCTK GMPPA GNAI1 GNRH2 GON4L GORASP1 GPAT4 GPBAR1 GPIHBP1 GPM6B GPR101 GPR153 GPR50 GPX7 GRB7 GRIK4 GRK2 GRM4 GSTA2 GTPBP10 H2AC6 H2AJ H2BC21 HAUS2 HAUS4 HCFC1 HCN1 HDAC10 HECA HEMK2 HES2 HIF3A HIGD1A HK3 HMCES HMGCLL1 HOMER1 HOPX HRK HS3ST3A1 HSPA6 HSPB2 HSPB3 HSPBP1 IER5L IFI30 IFRD1 IFT122 IFT54 IFT81 IKBKB IL16 IL20RA IL40 IL4I1 INA INCENP ING2 INPP5K INTS11 IQGAP1 IRAK1 IRF2BP2 IRF7 IRS1 IRX3 ITGA5 ITGA6 ITGA7 ITM2C ITPK1 JAK2 JMJD6 JTB KATNB1 KBTBD3 KCNE1 KCNH5 KCNJ2 KCNN2 KCNS1 KCTD17 KDM2B KHDRBS3 KIF11 KIF12 KIF13B KIF23 KIF5A KIF6 KIFC2 KIFC3 KLC3 KLHL13 KLHL28 KLRB1 KMT2B KRABD4 KRT1 KRT5 KYAT1 LBX1 LCA5 LCE3D LCP1 LIMK2 LIN54 LOXL3 LPCAT4 LPIN1 LRFN5 LRGUK LRRC49 LRRC59 LTB LY6H MACROH2A2 MAF MAGED2 MAP3K7 MAPK15 MAPK8IP1 MAPKAPK3 MAS1L MAST4 MATCAP2 MATR3 MBD2 MCCD1 MCM10 MDH2 MED29 MED9 MEF2C METAP2 METTL25B MEX3C MGRN1 MGST1 MIEN1 MIIP MISO1 MITD1 MLF1 MMP2 MOSPD3 MPDU1 MPHOSPH8 MPP2 MPZL1 MRPL13 MRPL34 MRPL42 MRPL55 MRPS10 MRPS26 MRPS34 MRTFA MSH6 MTFR2 MTMR1 MTNAP1 MYBL2 MYCBPAP MYCN MYH3 MYO18B MYO1F MYO3B MYOF MYOZ1 NAA38 NCALD NCOA3 NCOR2 NCSTN NDUFB1 NELFB NF1 NFAT5 NFIL3 NFKBIA NFKBIB NFKBIE NFKBIZ NHERF2 NIPSNAP2 NKAIN1 NKAPL NLRP5 NOL9 NOP9 NOSIP NPHP1 NR0B2 NR1H2 NR4A2 NRGN NSF NSMCE1 NSMCE4A NTRK3 NUDT6 NUDT8 NUTM1 NXPH3 OBP2B ODAD3 ORC3 OVGP1 OXSM P2RX2 P2RX5 PACSIN2 PAGE2 PAK2 PAK6 PANK3 PAOX PARP14 PARP9 PARVG PDE1B PDE4B PDGFA PDZD2 PEPD PF4V1 PFDN1 PFN1 PFN4 PGA5 PGAP2 PGBD4 PHACTR2 PHLDB1 PIF1 PIGF PITPNM1 PLA1A PLA2G3 PLCB3 PLCE1 PLEKHS1 PLIN3 PLK1 PLSCR1 PLXNA1 PNLIPRP3 PNMT PODXL2 POLA1 POLE2 POLL POLR2E POMC POMK PON1 POPDC2 POU2F1 PPFIA3 PPFIBP1 PPIH PPP1CB PPP1R14A PPP1R3F PPP2CA PRC1 PRDM12 PRKAR1A PRKCB PRKD2 PRKG1 PROSER2 PRR35 PRRX1 PRSS50 PRSS8 PSKH1 PSMA3 PSMB7 PTGDR PTGES3L-AARSD1 PTGR1 PTMA PTOV1 PTPN11 PTPN13 PVALB RAB11A RAB28 RAB3A RABGAP1L RACGAP1 RAD17 RAD23A RAMP2 RANBP3L RANBP9 RASGEF1B RBBP7 RBBP8NL RBM11 RBM47 REC8 REEP2 REEP4 REG3G RELB RELT RETSAT RFC2 RFESD RGL2 RGS14 RGS19 RIDA RIMKLA RIPK1 RIPOR2 RNF113A RNF13 RNF150 RNF183 RNF185 RNF19B RNF31 RNPS1 ROPN1 RORC RPA1 RPRD1B RPS13 RPS2 RPS20 RPS24 RPS27L RPS6KA4 RRAS2 RRM1 RRM2 RSL1D1 RTBDN S100A14 SACK1E SAMD15 SAXO4 SCARF2 SCN8A SEC11A SEC13 SEC61A1 SEL1L3 SELENON SELP SENP6 SERPINF2 SGF29 SHPK SHROOM2 SIGIRR SIRT7 SKP2 SLA2 SLBP SLC13A1 SLC16A3 SLC25A19 SLC25A39 SLC25A40 SLC28A1 SLC35B1 SLC38A5 SLC5A11 SLC5A9 SLC67A1 SLC6A4 SLC7A2 SLC7A6 SLC7A6OS SLX4 SMAD1 SMARCA4 SMARCD1 SMPD1 SMURF1 SMYD3 SNRPB SNX3 SOCS1 SORBS3 SP6 SPMAP2 SPMIP2 SPNS1 SPOPL SPTLC2 SPX SRP72 SRSF3 SS18L2 ST6GAL2 ST6GALNAC5 ST8SIA2 STAC3 STAT6 STK26 STK35 STK38L STPG3 STX10 STX3 SUGCT SULF1 SYNJ2 SYT5 TAC1 TACR1 TARBP1 TARS1 TBCA TBCK TCEAL3 TCF15 TCF7L1 TEAD2 TEKT4 TET2 TEX30 TEX47 TFAP2A TFDP1 TFDP2 THAP3 THAP4 THAP8 THBD TIMM13 TLCD4 TLE1 TMCO5A TMED1 TMED2 TMEM144 TMEM154 TMEM158 TMEM160 TMEM163 TMEM175 TMEM184B TMEM38A TMEM86A TMEM92 TNFAIP3 TNFRSF19 TNIP1 TNNI1 TONSL TOP1MT TOP3B TOR3A TPX2 TRH TRIM11 TRMT2A TSPAN9 TTC7A TTLL6 TTYH1 TUBA3C TUBA3E TUBB4A TUBB6 TVP23C U2AF1L4 U2AF2 UAP1L1 UBC UBE2U UBXN1 UCHL1 UFL1 UGT1A5 UGT3A2 UNC5B UNC5C UPF1 UPK3B UQCC1 USH1G UTP6 VIPR1 VPS16 WDR74 WEE1 WFDC1 WFDC12 WHR1 WIPI1 XIRP1 XKR9 XYLT2 YIPF3 YJU2B YME1L1 ZBTB12 ZDHHC12 ZDHHC21 ZFP64 ZFP91 ZNF184 ZNF22 ZNF226 ZNF440 ZNF45 ZNF576 ZNF596 ZNF641 ZNF683 ZNF76 ZNF764 ZSCAN2

Column: 13008_2019_58_MOESM5_ESM.xlsx-גיליון1-List_of_essential_genes_common_to_all_cell_lines_S_phase_genes_are_highlighted
Caption: as well as in each phase separately (Additional file 4: Fig. S2B). Arguably, the 7**5**  Additional file 5: Table S4. List of cell cycle genes that are essential in all cell lines, S phase genes are highlighted
Genes (75): ANAPC2 ATP6V1B2 ATR AURKA BIRC5 BUB3 CDC16 CDC23 CDC45 CDC5L CDC6 CDK1 CDT1 CHAF1A CHEK1 DAD1 DCTN2 DDB1 DDX54 DHX30 DONSON DTL EEF2 EIF3C EP300 ESPL1 ESS2 FAU GINS2 HINFP INTS3 KIF11 KIF23 LTO1 NDC80 NELFB NOL9 NOP9 NSF ORC3 PCID2 PLK1 POLA1 POLE2 PPP1CB PPP2CA PRMT1 PRPF19 PSMA3 PSMB7 RACGAP1 RFC2 RPA1 RPS13 RPS2 RPS6 RRM1 RRM2 SEC61A1 SGF29 SLC7A6OS SMARCA4 SRSF3 TARS1 TICRR TIMELESS TONSL TOP2A TPX2 U2AF2 UPF1 WDR74 WEE1 YME1L1 ZNF830

Column: 13008_2019_58_MOESM2_ESM.xlsx-Supplementary_Table_2-CRISPR_scores_and_significance_values_of_checkpoint_genes_in_all_cell_lines; 13008_2019_58_MOESM2_ESM.xlsx-Supplementary_Table_2-Unnamed_1
Caption: retrieved from independent sources (Fig. 1a; Additional file 1: Table S1 and Additional file **2**)  Additional file 2: Table S2. CRISPR scores and significance values of checkpoint genes in all cell lines
Genes (219): ABRAXAS1 ANAPC15 APC ARID3A ATF2 ATM ATR ATRIP AURKA AURKB BABAM1 BABAM2 BAX BCL2L1 BLM BRCA1 BRCC3 BRIP1 BRSK1 BTG2 BUB1 BUB1B BUB3 CARM1 CASP2 CCAR2 CCNB1 CCND1 CDC14B CDC25C CDC45 CDC5L CDC6 CDK1 CDK2 CDK5RAP2 CDK5RAP3 CDKN1A CDKN1B CDKN2B CDT1 CENPF CEP63 CHEK1 CHEK2 CHFR CHMP4C CLOCK CLSPN CNOT1 CNOT10 CNOT11 CNOT12 CNOT2 CNOT3 CNOT4 CNOT6 CNOT6L CNOT7 CNOT8 CNOT9 CPAP CRADD CRY1 CUL4A DCLRE1B DDX39B DLG1 DONSON DOT1L DTL DUSP1 DYNC1LI1 E2F1 E2F4 E2F7 E2F8 EIF2AK4 EME1 EME2 EP300 ETAA1 FANCI FBXO31 FBXO4 FBXO6 FEM1B FOXN3 FOXO4 FZR1 GADD45A GEN1 GIGYF2 GML GTSE1 H2AX HINFP HMGA2 HORMAD1 HRAS HUS1 HUS1B IK INTS3 INTS7 KLHL22 KNTC1 LCMT1 LTO1 MAD1L1 MAD2L1 MAD2L1BP MAD2L2 MAPK14 MDC1 MDM2 MDM4 MRE11 MRNIP MSH2 MUC1 MUS81 NABP1 NABP2 NAE1 NBN NDC80 NDRG1 NEK11 NOP53 NPM1 NSUN2 PCBP4 PCID2 PCNA PEA15 PIDD1 PLAGL1 PLK1 PLK2 PLK3 PML PPP1R10 PRCC PRMT1 PROX1 PRPF19 PSMG2 PTPN11 RAD1 RAD17 RAD9A RAD9B RB1 RBBP8 RBL2 RFWD3 RGCC RHNO1 RINT1 RNASEH2B RPA2 RPA4 RPL26 RPS27A RPS27L RPS6 SETMAR SFN SOX11 SOX4 SPDL1 STK3 STK4 SYF2 TAOK1 TAOK2 TAOK3 TEX14 TFDP1 TFDP2 TGFB1 THOC1 THOC5 TICRR TIMELESS TIPIN TIPRL TOP2A TOP2B TOPBP1 TP53 TP53BP1 TP63 TP73 TPR TRIAP1 TRIP13 TTK UBA52 UBB UBC UIMC1 USP17L2 USP28 USP44 VPS4A WAC WDR76 WNT9A XPC XRCC3 ZFYVE19 ZNF207 ZNF385A ZNF830 ZW10 ZWILCH ZWINT

Column: 13008_2019_58_MOESM3_ESM.xlsx-Sheet1-List_of_top_100_genes_of_PC1_including_essentiality_status
Caption: we focused on the top 100 genes that contributed most to PC1 (Additional file **3**)  Additional file 3: Table S3. List of top 100 genes of PC1, including essentiality status
Genes (100): AEBP2 ANAPC2 APC ATP1A1 AURKB BRCA1 CAP1 CCNC CCND1 CDC16 CDC45 CDK1 CDT1 CDX1 CENPF COMMD3 CPAP DCLRE1B DDX54 DHODH DOT1L DTL E2F8 EEF2 EIF5 ELOA EPS8L3 ESPL1 F8A1 FANCI FAU FIBCD1 GINS2 HCFC1 HINFP INCENP INTS3 INTS7 ITPK1 JAK2 KATNB1 KDM2B KLHL22 KNTC1 MAD1L1 MAP3K7 MAPK14 MDM2 MPHOSPH8 MPP2 NDC80 NELFB NOL9 NOP9 NSF PCNA PFN1 PHLDB1 PIGF PLCB3 POLE2 POLR2E PRC1 PRPF19 PSMB7 PSMG2 PTMA RAD9A RFC2 RFWD3 RNASEH2B RPL26 RPS13 RPS20 RPS6 RRM1 RRM2 SCARF2 SEC13 SEL1L3 SNRPB SRSF3 SS18L2 THAP4 TIMM13 TONSL TOP3B TP53 TP53BP1 TRIAP1 TRIP13 U2AF2 UBA52 UBB UFL1 UNC5C USP28 WEE1 ZW10 ZWILCH

Column: 13008_2019_58_MOESM6_ESM.xlsx-KBM7_mutations-Gene_Symbol
Caption: is mutated in all the cancer cell lines examined in this study (Additional file **6**)  Additional file 6: Table S5. Detailed lists of background mutations in the KBM7, K562, Jiyoye and Raji cell lines
Genes (113): ACAN ADAMTSL3 ADGRG7 ADGRV1 AKR1C4 ANKRD2 ANXA10 APOBR ARHGEF10 ASXL1 ATP11A BIRC6 CACNB2 CAPN11 CASD1 CCDC138 CCDC50 CCP110 CDH23 CDKN3 CEP192 CFAP52 CHGB CLEC2D CNDP1 COL5A1 COL6A6 CSTL1 CYP4V2 DAPK1 DMAC2L DNAAF1 DPP3 DUOX1 DUS2 DYNC2H1 EIF2A ELK3 ELN ETAA1 EXO1 EXOC6 F2 FAM149B1 FAM177B FAM228A FAM47E FBXO34 FLRT2 GDF15 GPD2 HMSD HTR3C HTR3D IQGAP2 ITGA3 ITGAL KAT6B KLHL40 KLKB1 KNG1 KNL1 KRTAP22-1 MAP10 MAP2K3 METTL13 MGRN1 MIA3 NAALADL2 NAV2 NCAPH ODF4 OR52K1 OR52M1 OR5D14 OR5H6 PATJ PDXDC1 PPFIA4 PRNP PRPF38A RABGAP1 RGS7BP RGSL1 SEMA4B SEMG1 SERPINB10 SHD SLC14A2 SLC28A1 SLC6A7 SORCS3 SPAG1 SPATA31G1 SPINK5 SYCP2L TDRD7 TICRR TIMM17A TMA16 TNFRSF1B TNN TP53 TTC12 UTP14C VASH1 WDFY4 WDR11 WNK1 ZFP28 ZNF133 ZNF177 ZNF470

Column: 13008_2019_58_MOESM6_ESM.xlsx-K562_mutations-Gene_Symbol
Genes (436): ABCA13 ACADL ADAM22 ADAMTS12 ADAMTS15 ADAMTS16 ADAT2 ADGRL2 ADGRL4 ADGRV1 AGO4 AGT AGXT2 AHNAK AKT3 ALPK2 AMOTL1 AMPD3 ANKRD11 ANKRD24 ANKRD46 AP4M1 APLF APMAP APOL3 ARFGEF2 ARGFX ARHGEF10L ARHGEF25 ARL8A ARMC2 ASPM ASXL1 ASXL3 ATP10B ATP12A ATP8A2 AXDND1 BARX2 BAZ2B BRINP3 BRSK2 BTN2A1 C1QTNF7 C8orf48 CA12 CAMK2D CARD11 CARD6 CASZ1 CBL CCDC102B CCDC191 CCR2 CD3G CDC20 CDC42BPB CDH2 CDHR5 CDK13 CDON CELF2 CELSR1 CEP170B CEP290 CFHR2 CHD5 CHD6 CHIT1 CIB3 CIC CIROZ CIT CLYBL CNTNAP3 COL11A1 COL4A3 COL6A3 COPB2 CORO7 CPNE1 CR1 CRAMP1 CRBN CSMD2 CSMD3 CTNNA2 CTPS1 CYP4B1 DCAF12L1 DCAF12L2 DCAF13 DCBLD2 DCC DCDC2B DCLRE1A DDX42 DDX56 DEFB126 DENND2A DERA DFFA DGKH DIP2A DIP2B DNAH5 DNAJB1 DNAJB12 DOCK5 DOLK DOP1B DPP6 DSCAM DSEL DSG4 DST DUS1L DVL3 ECM2 EIF3A ELMO1 EPAS1 ERBB3 ERCC6 ERI2 EXOC3L1 FAP FAT1 FER1L6 FGF19 FLG FLG2 FOXJ1 FRMD4B GABRB1 GALNTL6 GANAB GAS7 GJA5 GOLGA4 GOLGA6L2 GPATCH2 GPNMB GPR142 GPR149 GRAMD1A GRIA1 GRM1 GRM5 GTF2H1 HDAC8 HDLBP HEATR6 HERC2 HGS HIRA HMCN1 HMGCR HOXA9 HOXD11 HPCAL1 HR HRC HSF2BP IFI44 IGF2R INSM2 INTS1 INTS15 INTS7 INTU ISL1 ITGB6 ITPKC ITPR2 ITPRID2 JARID2 JCAD JMY KCNA10 KCNB1 KCNH3 KCNJ14 KDM3B KERA KIF17 KIF23 KL KLF12 KMT5B KRTAP10-9 KRTAP20-2 L3MBTL2 LAMB4 LAMC3 LILRB2 LIN9 LMTK2 LOXHD1 LRP1 LRP11 LRRC28 LRRC7 LRRTM1 LTN1 LYST MAP4 MAP4K3 MAP4K5 MARCHF10 MARVELD2 MAZ MBD2 MDN1 MEDAG MEIOB MFSD12 MKI67 MPRIP MRPL10 MRPL20 MRPL39 MSLN MTHFD1 MTMR8 MUC16 MUC6 MYCBPAP MYH13 MYH15 MYH4 MYOM1 MYOM3 MYT1L N4BP2L2 NADSYN1 NARS2 NBEAL1 NCAN NCOA7 NDUFAF4 NEK11 NELL1 NFE2L2 NFIX NHLH1 NIBAN2 NID1 NOC4L NOTCH1 NOX3 NOX4 NR2C2AP NRBF2 NSD2 NT5C1A NUMA1 NYAP1 OBSCN ODAD2 OR10J5 OR12D2 OR14I1 OR2A2 OR2T4 OR4C16 OR8U3 OSBPL11 OTOF OTOG OTOGL P2RY11 P4HB PACRGL PACSIN3 PANX1 PBK PCDHA6 PCDHAC2 PCDHB1 PCLO PCNX4 PDE1A PDGFRA PDS5A PDYN PEX16 PHRF1 PKD1L1 PKD2L1 PKLR PLCL2 PLPPR4 PLXNA4 PMFBP1 PML PNMA2 POM121 POU2AF2 PPAN-P2RY11 PPP1R3B PPP2R5D PRKCB PRSS55 PSMB2 PSMD1 PSTK PTH2R RAB26 RAD17 RAD51AP2 RAG2 RAPGEF1 RARB RAVER1 RERE RIMS2 RNF185 RNFT1 ROR1 ROS1 RSPH4A RXFP1 RYR2 RYR3 SACS SAMD11 SAMD8 SCN2A SDHA SEC16A SEL1L3 SEMA3C SEPTIN10 SET SFSWAP SH2D3C SHISA6 SIK1 SIRPG SLC10A6 SLC23A2 SLC33A2 SLC35A5 SLC36A4 SLC38A5 SLC6A18 SLC9A2 SLCO4A1 SLCO4C1 SLIT2 SMCO2 SNAI2 SOX6 SPAG16 SPATA13 SPATA16 SPDEF SPDYE4 SRPX STAB2 STAT1 STEAP4 STK10 SYT2 TAAR2 TAB2 TAFA4 TDO2 TENM2 TEX14 TEX15 THSD4 TIAM1 TJP1 TLN2 TLR9 TMEM132B TMTC2 TNFRSF9 TP53 TPCN1 TRAK1 TRDN TRIM17 TRIP4 TRPM6 TRUB1 TSPOAP1 TSR2 TTF2 TTLL12 TTLL9 TTN TXLNG TYW5 UBL7 UBR3 UNC93A USP19 USP48 UTP20 VARS1 VCL VN1R4 VWA5B1 VWF WDFY4 WDPCP WDR33 WDR72 WSCD1 ZBTB49 ZFHX3 ZFHX4 ZNF200 ZNF208 ZNF227 ZNF350 ZNF462 ZNF468 ZNF541 ZNF546 ZNF587 ZNF594 ZNF599 ZNF608 ZNF629 ZNF668 ZNF710 ZNF729 ZNF76 ZNF8 ZRANB2 ZSCAN30 ZXDA

Column: 13008_2019_58_MOESM6_ESM.xlsx-Jiyoye_mutations-Gene_symbol
Genes (375): A2M ABCG2 ACBD6 ACBD7 ADAMTSL2 ADCYAP1R1 ADIPOQ AGAP2 AGBL5 AHDC1 AHNAK2 AK7 AKAP10 ALS2CL ANKRD30B ANKRD31 ANO8 APEH AQP5 ARHGAP28 ARHGAP42 ARMC5 ASIC4 ATL2 ATP13A3 ATR ATRNL1 B3GNT4 BAX BBX BCL6B BCL7B BHLHE41 BLTP1 BMP4 BPIFB4 BRME1 CACNA1E CAPN13 CARMIL1 CBLB CCT6B CDH12 CDH17 CDHR2 CDON CEP126 CEP350 CERS5 CES5A CFAP73 CGB1 CHDH CHRD CHRNA9 CIMIP2A CLEC6A CLGN CLIP2 CLPP CNGB1 CNKSR1 CNTF CNTNAP3B CNTNAP5 COL6A3 COQ4 CPXM1 CSMD3 CSPG4 CSPG5 CTXN3 CXCR4 CYB5R5 CYP11B2 CYP4F12 CYP4F3 CYP4V2 DCAF12 DDX28 DDX3X DDX51 DENND1A DES DHRS13 DKK2 DLEC1 DLGAP4 DNAH1 DNAH3 DNAJC28 DOCK3 DOCK5 DPM1 DPP7 DSCAM DYNC2H1 ECE2 EEF1G EGR1 EHMT1 EIF4A2 EML4 ENC1 EP300 EPHB4 EPRS1 ERBB3 ERMAP ESRP1 ETNPPL ETV6 EXD3 EXTL3 EYA1 FAH FAM124A FAM184B FAM47B FANCE FAS FAT3 FBXO11 FBXO30 FBXW8 FKBP14 FLRT1 FLRT3 FOXL1 FREM3 GAL3ST2 GBP5 GC GLT1D1 GLYATL1 GNA13 GNA15 GPANK1 GPATCH4 GPHN GPRC5A GRIA1 GRIK2 GRIK4 GSC2 GSTCD GZMK H1-0 H1-2 H2AC11 H3C12 HK2 HKDC1 HLA-DRB1 HTR2A HYDIN IFNA1 IFNA17 IGFBP4 IGFN1 IGSF3 INPP5E INPP5J INTS9 IRAG1 IRX3 IRX6 ITGA11 ITPR1 JDP2 JPH3 JUNB KANK4 KCNE4 KIF26A KIF7 KLK5 KMT2E KRTAP4-11 KRTAP4-6 KYAT1 LAD1 LAMA5 LAMC3 LCN2 LEMD2 LEMD3 LFNG LIN7C LIPC LRAT LRP2 LRRC14 LRRN1 LYN LYSMD3 MAMDC2 MAN2B2 MAP3K2 MAP4 MBD6 MBOAT4 MED24 MELK METAP1 MICAL3 MICALL1 MIOS MMP26 MORN1 MOV10L1 MPDZ MS4A10 MTMR12 MUC16 MUC4 MYC MYO9B NAIF1 NAT10 NCKAP5L NDUFS3 NELL2 NKD2 NLRP14 NLRP4 NOL8 NPAP1 NPAS4 NR1H3 NRAP NRG3 NUDT6 NUTM1 OBP2A OBSL1 OCRL ODR4 OR11G2 OR1S2 OSBP2 OTOF PALLD PCDHB11 PCK2 PCLO PCNT PEX26 PGBD5 PHF7 PHGDH PIEZO1 PIK3AP1 PIK3R1 PITRM1 POFUT1 POLR3B POM121 POP5 PRKCB PRKD3 PRKG1 PRSS35 PRUNE2 PSG9 PSMD7 PTPRD RABGGTA RBMXL2 RC3H1 RC3H2 RETREG3 RIMKLA RNF144B RNF146 RP1 RP1L1 RPTN RTKN2 RTN4IP1 RTP2 RYR2 SACK1D SACS SATL1 SCAMP3 SDK1 SDSL SEC23A SEMA5A SEMA6A SERPINB1 SERTAD2 SGCD SGO2 SHANK2 SHOC1 SIN3A SLC10A4 SLC1A4 SLC28A1 SLC45A2 SLC45A3 SLC5A8 SLC6A6 SLC9A1 SLIT3 SMARCA4 SMARCC1 SMG7 SMYD5 SNRK SOX6 SPATA31F1 SPDYE3 SPOUT1 SRSF10 SRSF4 SSH3 STAT6 STK10 SYN2 SYT8 TAF1B TBC1D4 TBC1D8 TBCK TBXAS1 TCF20 TCTN3 TDRD6 TEDC2 TESPA1 THAP11 TKTL2 TMED6 TMEM26 TNNT2 TP53 TRABD2A TRAPPC14 TRDN TRIM38 TRPM3 TTC21A TTC5 TTI2 TTN UGP2 USP14 USP33 USP34 USP6 USP9X USP9Y UTP20 VCF2 VPS4B VWA8 WDR55 WDR97 WRN WWP1 YEATS2 YY1 ZFHX3 ZKSCAN5 ZMYM1 ZNF347 ZNF354A ZNF432 ZNF525 ZNF701 ZNF830 ZNRF3

Column: 13008_2019_58_MOESM6_ESM.xlsx-Raji_mutations-Detailed_lists_of_background_mutations_in_the_KBM7_K562_Jiyoye_and_Raji_cell_lines
Genes (387): ABCA13 ACOX2 ACSM2B ACSM3 ADAMTS19 ADAMTSL2 ADCY10 ADGRG4 ADGRV1 AGBL1 AGBL4 AGGF1 AGTR1 AKAP13 ANKRD28 ANKZF1 ANO2 APBA1 APBA3 APOB ARFRP1 ARG2 ARVCF ASTN2 ATOH1 ATP2A3 ATP8A2 ATP9B ATRX ATXN3 BCAS3 BOC BOD1L1 BRINP2 BTAF1 BUB1B C10orf67 C1R CABLES2 CACNA1H CADPS2 CATSPERB CC2D2A CCDC107 CCDC148 CCDC66 CCDC68 CCNH CCNT2 CENPU CEP120 CEP170 CFAP46 CHL1 CHUK CIITA CILK1 CLDN10 COL21A1 COL22A1 COL2A1 COL6A2 COL6A3 COLEC12 CPLX4 CPS1 CPZ CR1 CSGALNACT1 CSMD3 CTNNA1 CTRC CTSF CTTNBP2 CYC1 CYP24A1 CYP2D6 CYRIA DCST2 DDX23 DDX3X DGCR2 DGUOK DHDDS DLGAP4 DMXL2 DNAH10 DNAH3 DNMBP DOCK9 DPH5 DPY19L3 DSCAM DSP DYNC1H1 DYSF DZIP1L E4F1 EEIG1 EFNB3 EHMT1 EPS8L3 ERBB2 ESCO1 ETV1 FAM114A2 FAM133A FAM135B FAM171B FANCG FARSB FAS FAT3 FAT4 FATE1 FBN1 FBXO38 FCHSD1 FGD5 FGD6 FGF18 FLNB FNBP4 FNDC8 FOXD4L5 FRG2C FXR2 FYB2 GALNT15 GGCT GLI2 GNA13 GPR135 GPR158 GREB1L GSTO2 GTPBP10 GUCY1B1 GUCY2C H1-4 H2BC12 HERC2 HERC4 HEXD HSPB2 HYDIN IFNL2 IL36R ING3 IRF7 ITFG2 KCNH5 KCNK1 KIF1A KIR3DL3 KMT2C KRT2 KRT33A KYAT3 L1TD1 L3MBTL1 LARP1B LCA5 LCN1 LNX2 LRP5 LSM11 LTA4H MAB21L2 MAB21L4 MAN1A2 MAP1A MAP3K11 MAP3K20 MAPK4 MAPKAP1 MASP1 MAX MFSD6L MGAT2 MINPP1 MMP17 MMP20 MOB4 MS4A2 MST1 MTMR2 MUC4 MYC MYCBP2 MYEF2 MYF5 MYH9 MYO16 MYO7B MYT1L NANS NCOR2 NEFM NEK1 NEK4 NFATC4 NFRKB NLRP2 NOL10 NPC1 NPHP3 NRP1 NUP133 NUTM2B NVL NXPH2 ODAD1 ODAD2 OGFOD3 OLFM4 OR1L8 OR51T1 OR52E8 OR7A5 ORC5 OTOF OTOP3 PAK6 PALM3 PAPPA PCDHB10 PCDHGA4 PDPN PEG3 PELP1 PER1 PEX5 PIK3C2G PIK3R3 PILRB PIP PIP5K1A PITPNA PITPNM1 PKD1L2 PKHD1L1 PKN2 PKP2 PLAUR PLCH2 PLEC PLEKHA7 PMAIP1 PMS1 PODN POLN POM121C POMT1 POU5F1B PRDM5 PRMT6 PRSS37 PSAT1 PTBP3 PTCH1 PTPN13 PTPRT QRICH2 RAB41 RBM41 RECQL4 RETREG3 REV1 RFX7 RGS7 RHPN2 RICTOR RMP64 RNF180 RNF31 RP1 RPE65 RPN2 RPTOR RTN4 SAMD9 SASH1 SAXO1 SCD SCIN SCN1A SDAD1 SEC16A SEMA5A SERINC3 SETX SHCBP1 SHLD2 SIGLEC1 SIL1 SIN3A SLC12A5 SLC16A10 SLC22A25 SLC5A5 SLC6A4 SLC8A3 SLC9C2 SLITRK1 SMG9 SNRNP200 SORBS2 SORCS1 SPDYA SPEN SPHK1 SPIDR SPMIP7 SPTA1 SRL SRP68 SSBP2 STAC STIM2 STON1 STON1-GTF2A1L SULF2 SUN1 SUSD1 SYCP2 TACC2 TCF7L2 TECRL TET3 TG THBS1 THY1 TJP3 TMEM100 TMEM139 TMEM69 TMPRSS15 TNR TOE1 TOP2A TP53 TRAF3 TRANK1 TRDN TRMO TRPM4 TRPM6 TRPS1 TTC21B TTF2 TTLL2 TTN TUBA1A TUBB8B TULP2 TUT4 TYRP1 UBE2V2 UNC80 USH1G USP24 USP9X UTP20 WBP11 WDCP WHRN WIZ WWOX XIRP1 XIRP2 ZDHHC11 ZFP2 ZFP36L1 ZFP69B ZIM2 ZNF107 ZNF181 ZNF257 ZNF367 ZNF41 ZNF507 ZNF529 ZNF536 ZNF592 ZNF716 ZZEF1
